Gene lists read by software from the paper's tables and supplementary files (Rummagene). Names were converted to human gene symbols, whatever the organism studied; row order is not kept.

Genes (1518): AAAS, AAK1, AASDH, AASS, ABCA12, ABCA3, ABCA4, ABCA8, ABCC2, ABCC3, ABCC5, ABHD14A, ABI3, ABI3BP, ACAN, ACAP1, ACE2, ACER3, ACKR1, ACR, ACSL5, ACSM4, ACSM5, ACVR2A, ADA, ADAM17, ADAM9, ADAMTS17, ADAMTS19, ADAMTS2, ADAMTS7, ADAMTSL1, ADAMTSL2, ADAR, ADGRA1, ADGRE1, ADGRF5, ADGRG6, ADGRL1, ADGRV1, ADH1B, ADH4, ADIPOR2, AEBP1, AEBP2, AFF3, AGAP5, AGBL3, AHI1, AHNAK, AHNAK2, AIP, AKAP13, AKAP9, AKR1E2, ALDH16A1, ALDOA, ALK, ALMS1, ALPK3, ALX3, AMBP, AMBRA1, ANGPT2, ANHX, ANK1, ANK2, ANKAR, ANKLE2, ANKRD17, ANKRD18A, ANKRD23, ANKRD26, ANKRD28, ANKRD36, ANKRD36C, ANKRD52, ANKRD55, ANKUB1, ANO2, ANO4, ANPEP, AP1S2, AP2A2, AP3B1, AP3B2, AP3S1, AP5S1, AP5Z1, APBA2, APEX1, APOBEC3B, APOBR, APPL1, AQP3, AQP7, ARAP2, ARFGEF1, ARFGEF2, ARFIP2, ARHGAP11A, ARHGAP12, ARHGAP31, ARHGAP39, ARHGEF11, ARHGEF12, ARHGEF3, ARHGEF35, ARHGEF7, ARID1A, ARID2, ARK2C, ARMC2, ARMC5, ARMC9, ARMCX1, ARMCX2, ARMCX4, ARR3, ARX, ASAP1, ASAP2, ASB4, ASCC2, ASH1L, ASPH, ASTE1, ATF6, ATF7, ATG5, ATM, ATP2C2, ATP6V1A, ATP6V1B2, ATP8B1, ATP8B3, ATP9B, ATRX, ATXN3, AUTS2, AVL9, AVPR1A, B3GNT8, BABAM2, BACH1, BCAP29, BCAS3, BCDIN3D, BCL11B, BCORL1, BDP1, BEND2, BGN, BHLHE41, BICRA, BICRAL, BIRC6, BIVM, BLTP1, BLTP2, BMP4, BMPR1B, BMPR2, BORCS6, BPIFB4, BRCA2, BRD4, BRD8, BRIP1, BTBD2, BTD, C11orf86, C19orf73, C1QTNF4, C3, C6, C6orf89, C8B, C9orf85, CAAP1, CABP1, CACFD1, CACNA1F, CACNA1G, CACNA1S, CACNA2D2, CACNG8, CALCRL, CAND1, CAPN12, CAPN13, CAPNS1, CARD11, CARMIL2, CARNMT1, CASC3, CASP5, CASZ1, CATSPER1, CBX6, CCDC141, CCDC191, CCDC22, CCDC43, CCDC68, CCDC88B, CCDC9, CCNC, CCND1, CCS, CCT5, CD109, CD226, CD300LD, CD44, CD84, CD99L2, CDC25B, CDC42BPB, CDC42EP5, CDCP2, CDH10, CDH12, CDH26, CDH4, CDHR5, CDK20, CDK5R1, CDK5RAP2, CDK9, CDKN2A, CDYL2, CELA3A, CEP120, CEP152, CEP170, CEP290, CEP295, CEP63, CEP78, CES2, CFAP157, CFAP251, CFAP53, CFAP54, CFAP61, CFAP69, CFAP70, CFAP74, CFAP91, CFHR2, CGB7, CGNL1, CHAF1A, CHD4, CHD8, CHGB, CHI3L1, CHRNA4, CHST5, CKAP5, CLCA4, CLIP2, CLPSL1, CLUH, CMTM5, CMTR1, CMYA5, CNOT1, CNR2, CNTN5, COBL, COCH, COL11A1, COL24A1, COL3A1, COL4A2, COL5A2, COL6A1, COLGALT2, COPZ2, CORO1B, COX20, CP, CPA5, CPAMD8, CPB2, CR1, CRB2, CRCP, CRHR1, CRIM1, CRIP2, CRNN, CROCC, CRYBG1, CRYBG3, CSF1R, CSMD1, CSMD3, CSN3, CSPG4, CTNNA3, CTSF, CUL4A, CUX2, CXXC4, CXorf38, CYFIP2, CYP1A1, CYP27C1, CYP2E1, CYP2U1, CYP4A11, CYP4A22, CYP4F12, CYP4Z1, DAXX, DAZAP1, DAZL, DBF4, DBP, DBT, DCAF4, DCDC2, DCHS2, DCLRE1C, DCN, DCST2, DDX1, DDX60L, DENND1A, DENND1C, DENND4C, DEPDC1, DEPDC5, DEPTOR, DET1, DGKZ, DHRS12, DHRSX, DHX15, DHX9, DIAPH1, DIAPH2, DIDO1, DIXDC1, DKK4, DLEC1, DLGAP2, DLGAP5, DLL4, DMBT1, DMD, DMRTA2, DNAAF1, DNAH11, DNAH12, DNAH14, DNAH2, DNAH5, DNAH6, DNAH9, DNAJC10, DNAJC13, DNAJC14, DNASE1, DNMBP, DOCK4, DOP1B, DPF3, DPP6, DPY19L2, DSCAM, DSEL, DSG3, DSPP, DST, DUSP2, DYRK1A, DYSF, E4F1, EBF4, ECI2, EFCAB3, EFEMP1, EGF, EGFL6, EGFR, EHBP1L1, EIF2AK3, EIF4H, EMB, EME1, EMP3, EMSY, ENAH, ENC1, ENDOU, ENPEP, ENPP1, ENTREP3, EP400, EPHA3, EPHX4, ERBB2, ERBIN, ERCC3, ERCC6L, ESPN, ESR1, ESX1, ETV7, EVPL, EVPLL, EXOC1, EXT1, EZH2, EZR, F2RL1, FAM111A, FAM114A2, FAM117A, FAM120B, FAM171A2, FAM184A, FAM186A, FAM47A, FAM47C, FAM89A, FAN1, FAR2, FARP2, FAT1, FAT4, FBN1, FBXO38, FBXO39, FBXO47, FBXW10, FCER1A, FCRL2, FGFBP1, FGFBP3, FGG, FHDC1, FHIP1A, FHIT, FHOD1, FIGLA, FKBP9, FKTN, FLG, FLG2, FLI1, FLII, FLNA, FMNL2, FN1, FOXD1, FOXD2, FOXD4, FOXK2, FOXM1, FPGT-TNNI3K, FREM2, FRG1, FRG2B, FRMPD3, FSCB, FSHB, FSHR, FSIP2, FUT4, FZD5, GAB2, GABRR1, GADL1, GALK1, GALNT17, GALNT3, GALNT6, GANC, GBP4, GCK, GFOD1, GGN, GGT1, GIGYF1, GIMAP2, GIN1, GLB1L3, GLCE, GLDN, GLI3, GLT1D1, GLUD2, GMEB1, GMNC, GNA15, GNAL, GNB3, GNE, GNL3L, GOLGA6L2, GOLGB1, GPHN, GPR135, GPR155, GPR158, GPR85, GPX4, GRAMD4, GRAP, GRIA3, GRID1, GRIK5, GRIN3B, GRIPAP1, GRM2, GSTA2, GSTM2, GTF2IRD1, GTF3C5, GTPBP1, GTPBP8, GTSF1L, GUCY1A2, GYS1, HAL, HAPLN3, HAVCR1, HDAC5, HDLBP, HECTD1, HECW2, HEPACAM2, HERC2, HHIP, HIC1, HIRA, HIRIP3, HJV, HKDC1, HLA-B, HLA-DQB2, HLA-DRB5, HMCN2, HMGCLL1, HMGCR, HMGXB3, HNRNPA1, HNRNPAB, HNRNPC, HNRNPUL1, HOOK3, HOXA11, HOXA2, HOXD4, HR, HRAS, HS3ST1, HS6ST2, HSDL2, HSF4, HSP90AA1, HSPA5, HSPA9, HSPG2, HTR1E, HTR1F, HTR2C, HTR3C, HTR4, HTRA1, ICA1, ICAM1, IFIH1, IFITM3, IFNA2, IGFBP3, IGFN1, IHO1, IK, IKZF1, IKZF2, IL10, IL10RA, IL12RB2, IL17RA, IL17RC, IL2RB, IL3RA, INPP5F, INTS6, IPMK, IQCC, IQGAP1, IRF2, IRF5, IRGQ, IRX5, ISL1, ISM2, ITCH, ITGA5, ITGAV, ITGB4, ITGB5, ITIH1, ITIH2, ITIH5, ITPR1, ITPR2, ITSN2, JAKMIP1, JAKMIP3, JARID2, JUP, KAT5, KAT6A, KBTBD11, KCNA6, KCNAB1, KCNB2, KCNE2, KCNH3, KCNH6, KCNJ8, KCNN2, KCNQ3, KCNT1, KDM1A, KDM5A, KDM6B, KEL, KHSRP, KIAA0232, KIAA1614, KIF15, KLF16, KLHL3, KLRC4, KMT2C, KMT2D, KPNB1, KRAS, KRT4, KRT6C, KRTAP10-2, KRTAP10-6, KRTAP16-1, KRTAP2-2, KRTAP3-3, KRTAP5-5, KRTAP6-1, KRTDAP, KSR2, L1TD1, LAMA1, LAMA2, LAMA3, LAMA5, LAMB4, LCT, LETM1, LGI3, LIAT1, LILRA6, LILRB1, LIME1, LIN9, LMBRD2, LMO7, LMOD3, LMTK2, LNP1, LNPK, LONP1, LPCAT1, LPIN1, LPO, LRATD2, LRBA, LRFN2, LRFN4, LRIG1, LRIT3, LRP1, LRP12, LRP1B, LRP2, LRPPRC, LRRC32, LRRC37A, LRRC45, LRRC46, LRRD1, LRRIQ3, LRTM3, LSM7, LURAP1, LY75-CD302, LYPD5, LYSMD3, MADCAM1, MAF1, MAGEB16, MAGEC1, MAGEE1, MAGI1, MAMDC4, MAML3, MAN2A1, MAP2K3, MAP3K1, MAP3K12, MAP3K13, MAP3K19, MAP3K3, MAP4K1, MAPK4, MARCHF10, MARS1, MAST4, MATCAP2, MATR3, MBD3L1, MCF2, MCF2L, MCIDAS, MCM2, MCM7, MDC1, ME1, MECOM, MED13, MED13L, MED14, MED24, MEF2A, MEGF10, MEGF6, MEN1, MEPCE, MESP2, MFHAS1, MFNG, MGA, MGAM, MGMT, MIA3, MICAL3, MIER2, MIER3, MIMS1, MIOX, MKI67, MLH1, MLLT1, MLXIPL, MMP20, MNDA, MOCS1, MOGS, MOV10L1, MPP3, MRC2, MRGBP, MRGPRE, MRGPRX1, MROH2B, MRPL21, MRPL23, MRPS2, MRPS5, MRTFA, MS4A15, MS4A4E, MSH3, MSH6, MSI2, MSL1, MSL2, MSRA, MSX1, MTCL1, MTFR1L, MTMR3, MTOR, MTRES1, MTUS2, MUC16, MUC17, MUC2, MUC20, MUC21, MUC22, MUC4, MUC5B, MUC7, MUCL3, MXRA7, MYCBP2, MYH1, MYH14, MYH2, MYH7, MYH7B, MYLK3, MYO15A, MYO5C, MYO6, MYO7A, MYOC, MYOM2, MZF1, NAA16, NACA, NACAD, NAP1L2, NCBP2L, NCOA5, NCOA6, NDE1, NDUFAF6, NDUFB2, NEB, NEDD9, NELFCD, NEU4, NEURL4, NF1, NFATC4, NFKB1, NFKBIB, NFKBIZ, NHS, NIF3L1, NIFK, NIPAL1, NIPBL, NKAP, NKX2-4, NKX2-6, NKX3-2, NLGN1, NLGN4X, NLRP1, NLRP12, NLRP13, NME6, NOBOX, NONO, NOS2, NOSTRIN, NOTCH1, NOTCH2, NOXA1, NPC1L1, NPHP1, NPHS1, NPIPA2, NPIPB2, NPRL2, NPY1R, NR0B1, NR2E1, NR2F6, NR4A3, NRCAM, NRDC, NRG4, NRP2, NSMF, NSUN2, NSUN5, NT5DC3, NTN4, NUF2, NUMA1, NUMB, NUP93, NWD1, NXPH2, NYNRIN, OAS3, OBI1, OBSCN, ODAD2, ODF2L, OFD1, OGDH, OGDHL, OGFR, OLFML1, OLFML2A, OLFML2B, OPN4, OR10A4, OR10A7, OR10P1, OR10W1, OR2F1, OR2M5, OR2T12, OR4N5, OR52J3, OR5AK2, OR5H14, OR5M3, OR5M8, OR7C1, OTOGL, OTUD7A, OVCH1, P2RY2, PALMD, PAPSS2, PAQR9, PARP4, PAX1, PCDH11Y, PCDHA2, PCDHA6, PCDHB10, PCDHGA12, PCDHGB3, PCM1, PCNT, PCSK5, PDC, PDE4DIP, PDGFB, PDIK1L, PDZRN3, PDZRN4, PEG10, PEG3, PENK, PER3, PGAP1, PGAP4, PHF2, PHF21A, PHIP, PHKA1, PHKA2, PHLPP2, PHOSPHO1, PHOX2B, PHRF1, PIEZO2, PIF1, PIGK, PIGN, PIK3C2B, PIK3CG, PIK3R1, PIKFYVE, PILRB, PIP5K1A, PKD2L2, PKDREJ, PKHD1, PKHD1L1, PKM, PKMYT1, PLCG2, PLCH1, PLCXD1, PLCXD3, PLEC, PLEKHA4, PLEKHA8, PLEKHG1, PLEKHG4B, PLEKHG5, PLEKHH1, PLEKHH3, PLIN4, PLK1, PLK2, PLS1, PLXNA4, PLXNB1, PLXNB2, PLXND1, PMEPA1, PNPLA4, PNPLA6, POC1B, POC5, POF1B, POLDIP3, POLE, POLQ, POLR1B, POLR2B, POLR2G, POMGNT2, PON2, POTEF, POTEM, POU2F2, POU6F1, PP2D1, PPA1, PPAN, PPARGC1B, PPIL6, PPM1A, PPM1E, PPP2R5B, PPP3CA, PPP6R1, PPP6R2, PPRC1, PRAMEF1, PRB3, PRDM16, PRDM2, PRDM9, PREB, PREX2, PRG4, PRH2, PRKACB, PRKDC, PRPF31, PRPF38B, PRPF40A, PRPS2, PRR16, PRR23C, PRR36, PRRT3, PRSS23, PRTG, PRX, PSAPL1, PSIP1, PSMD13, PSTPIP1, PTCHD3, PTPN21, PTPN22, PTPN4, PTPN6, PTPN7, PTPRN, PTPRQ, PYGO2, PYROXD1, QPRT, QRFPR, QRICH2, QTGAL, RAB11FIP5, RAB32, RAB3GAP1, RAB3GAP2, RABGAP1, RAD17, RAD54B, RADIL, RADX, RAG1, RAI1, RANBP17, RANBP3L, RAPGEF2, RAVER1, RAX2, RB1, RBBP8NL, RBM45, RBMX, RBPJ, RCOR1, RELN, RERE, RET, REV3L, RFX1, RGS12, RGS19, RGS2, RIMS1, RIN3, RINT1, RLIM, RNASEH2B, RNF111, RNF128, RNF145, RNF150, RNF17, RNF20, RNF213, RNF44, ROBO2, ROBO3, RP1L1, RPAP2, RPGR, RPL36AL, RPL7, RPTOR, RRBP1, RSL1D1, RSPO1, RSPO4, RTEL1, RTL3, RTN3, RTTN, RUBCN, RUNX2, RUSC1, RWDD1, RXRB, RYR1, RYR3, SACK1G, SAMD1, SAMD9, SARS1, SART1, SBK3, SBNO1, SBSN, SCAND3, SCAPER, SCART1, SCN8A, SCN9A, SCNN1A, SCPEP1, SCRN2, SCYL2, SDR16C5, SDR9C7, SEC24B, SEC31A, SEC31B, SELENOM, SELPLG, SEMA3A, SEMA3F, SEMG2, SEPTIN7, SETD1B, SETD2, SETD4, SETD9, SETDB1, SETX, SEZ6L, SF3A2, SF3B1, SFRP4, SHARPIN, SHPK, SI, SIGLEC11, SIGLEC12, SIGLEC6, SIM2, SIPA1L3, SIRT2, SIX6, SLAIN2, SLAMF1, SLC12A4, SLC13A3, SLC15A1, SLC17A5, SLC19A1, SLC22A12, SLC23A1, SLC25A10, SLC25A24, SLC25A3, SLC25A42, SLC26A3, SLC30A7, SLC35B3, SLC39A14, SLC39A9, SLC46A1, SLC6A2, SLC75A1, SLC8A1, SLC9B1, SLCO4C1, SLFN13, SLIT2, SMAD4, SMARCA2, SMARCAL1, SMARCC2, SMARCD2, SMARCE1, SMC2, SMC6, SMCO3, SMG6, SMO, SMPD1, SMPD4, SMR3A, SNAI3, SNX12, SNX9, SOCS4, SON, SORCS1, SOS2, SOWAHA, SOX11, SP1, SP4, SP6, SPAG11A, SPAG11B, SPAG9, SPARCL1, SPATA17, SPATA2, SPATA31D1, SPATA31E1, SPATA31H1, SPATA33, SPEF2, SPTA1, SPTB, SPTBN1, SPTBN4, SPTY2D1, SRBD1, SRCAP, SRPK3, SRRD, SRSF6, SS18L1, SSH2, SSTR2, ST3GAL1, STAB2, STAG2, STAM2, STAT2, STEAP1, STPG1, STRADA, SUPT6H, SYBU, SYNCRIP, SYNE1, SYNE2, SYNJ1, SYNJ2, SYNPO2, SYT11, SYT8, SYTL3, TACC1, TACC2, TAF1, TAF1B, TAF1L, TAF5L, TAMALIN, TAS2R31, TASOR2, TBC1D22B, TBC1D23, TBCK, TBX5, TCF15, TCF4, TCFL5, TCHH, TDP2, TDRD1, TECTA, TEKT1, TENM4, TESK1, TEX10, TFAP2B, TFB1M, TFE3, TFEC, TGM1, TGS1, THADA, THSD4, TIAM2, TIGD7, TIMM44, TLE3, TLK1, TLK2, TLN1, TLR6, TMC1, TMC3, TMEM108, TMEM130, TMEM131L, TMEM132D, TMEM156, TMEM160, TMEM168, TMEM179, TMEM196, TMEM220, TMEM245, TMEM255A, TMEM37, TMEM63B, TMPRSS13, TMPRSS6, TMTC2, TMX3, TNF, TNFAIP6, TNFAIP8, TNFRSF19, TNIK, TNKS2, TNR, TNRC6B, TNXB, TOMM20, TOR1AIP1, TOR1AIP2, TP53, TPGS1, TPM4, TPR, TPSD1, TRA2B, TRAPPC10, TRIM32, TRIM51, TRIM64B, TRIM8, TRIP12, TRMT1, TRMT10A, TRPC5, TRPM3, TRPM5, TRPM6, TRPT1, TRPV4, TSHR, TSHZ2, TSPYL6, TTC14, TTC17, TTC21A, TTC39B, TTF2, TTLL11, TTLL13, TTLL5, TTN, TTR, TUBA3C, TUBGCP6, TXNDC2, TYK2, TYRO3, TYSND1, UBR3, UBR5, UEVLD, UGGT1, UGT2B11, ULK2, UNC5D, UNC93B1, UNG, USH1G, USH2A, USP28, USP34, USP51, USP6, USP7, UST, UTRN, UVSSA, VLDLR, VPS13A, VPS13B, VPS13C, VPS16, VPS26A, VPS36, VPS37A, VPS50, VPS72, VRK2, VWA1, VWDE, WASHC2A, WDR38, WDR90, WFDC2, WHAMM, WIPF2, WNK1, WNK3, WNT2, WT1, XKR4, XPOT, XRCC1, XRCC5, YARS1, YWHAE, ZAN, ZBTB14, ZBTB4, ZC3H13, ZFAND1, ZFAND3, ZFHX4, ZFPM1, ZFPM2, ZFYVE26, ZFYVE28, ZFYVE9, ZIC4, ZMYND10, ZNF106, ZNF138, ZNF140, ZNF148, ZNF154, ZNF16, ZNF197, ZNF222, ZNF257, ZNF273, ZNF275, ZNF277, ZNF280D, ZNF283, ZNF292, ZNF304, ZNF331, ZNF337, ZNF341, ZNF343, ZNF347, ZNF385A, ZNF426, ZNF429, ZNF43, ZNF430, ZNF432, ZNF438, ZNF441, ZNF443, ZNF446, ZNF471, ZNF479, ZNF493, ZNF503, ZNF534, ZNF540, ZNF541, ZNF547, ZNF559, ZNF564, ZNF57, ZNF570, ZNF623, ZNF626, ZNF630, ZNF675, ZNF676, ZNF678, ZNF69, ZNF7, ZNF700, ZNF71, ZNF714, ZNF716, ZNF726, ZNF729, ZNF737, ZNF746, ZNF772, ZNF780B, ZNF816, ZNF827, ZNF831, ZNF835, ZNF839, ZNF845, ZNF85, ZNF880, ZNF90, ZNF91, ZNF92, ZNF99, ZNHIT2, ZSCAN1, ZSCAN16, ZSWIM4, ZSWIM5
Column: 41598_2025_549_MOESM4_ESM.xlsx-Sheet_1-Unnamed_7

Genes (1537): AAAS, AAK1, AASDH, AASS, ABCA12, ABCA3, ABCA4, ABCA8, ABCC2, ABCC3, ABCC5, ABHD14A, ABI3, ABI3BP, ACAN, ACAP1, ACE2, ACER3, ACKR1, ACR, ACSL5, ACSM4, ACSM5, ACVR2A, ADA, ADAM17, ADAM9, ADAMTS17, ADAMTS19, ADAMTS2, ADAMTS7, ADAMTSL1, ADAMTSL2, ADAR, ADGRA1, ADGRE1, ADGRF5, ADGRG6, ADGRL1, ADGRV1, ADH1B, ADH4, ADIPOR2, AEBP1, AEBP2, AFF3, AGAP5, AGBL3, AHI1, AHNAK, AHNAK2, AIP, AKAP13, AKAP9, AKR1E2, ALDH16A1, ALDOA, ALK, ALMS1, ALPK3, ALX3, AMBP, AMBRA1, ANGPT2, ANHX, ANK1, ANK2, ANKAR, ANKLE2, ANKRD17, ANKRD18A, ANKRD23, ANKRD26, ANKRD28, ANKRD36, ANKRD36C, ANKRD52, ANKRD55, ANKUB1, ANO2, ANO4, ANPEP, AP1S2, AP2A2, AP3B1, AP3B2, AP3S1, AP5S1, AP5Z1, APBA2, APEX1, APOBEC3B, APOBR, APPL1, AQP3, AQP7, ARAP2, ARFGEF1, ARFGEF2, ARFIP2, ARHGAP11A, ARHGAP12, ARHGAP31, ARHGAP39, ARHGEF11, ARHGEF12, ARHGEF3, ARHGEF35, ARHGEF7, ARID1A, ARID2, ARK2C, ARMC2, ARMC5, ARMC9, ARMCX1, ARMCX2, ARMCX4, ARR3, ARX, ASAP1, ASAP2, ASB4, ASCC2, ASH1L, ASPH, ASTE1, ATF6, ATF7, ATG5, ATM, ATP2C2, ATP6V1A, ATP6V1B2, ATP8B1, ATP8B3, ATP9B, ATRX, ATXN3, AUTS2, AVL9, AVPR1A, B3GNT8, BABAM2, BACH1, BCAP29, BCAS3, BCDIN3D, BCL11B, BCORL1, BDP1, BEND2, BGN, BHLHE41, BICRA, BICRAL, BIRC6, BIVM, BLTP1, BLTP2, BMP4, BMPR1B, BMPR2, BORCS6, BPIFB4, BRCA2, BRD4, BRD8, BRIP1, BTBD2, BTD, C11orf86, C19orf73, C1QTNF4, C3, C6, C6orf89, C8B, C9orf85, CAAP1, CABP1, CACFD1, CACNA1F, CACNA1G, CACNA1S, CACNA2D2, CACNG8, CALCRL, CAND1, CAPN10, CAPN11, CAPNS1, CARD11, CARMIL2, CARNMT1, CASC3, CASP5, CASZ1, CATSPER1, CBX6, CCDC141, CCDC191, CCDC22, CCDC43, CCDC68, CCDC88B, CCDC9, CCNC, CCND1, CCS, CCT5, CD109, CD226, CD300LD, CD44, CD84, CD99L2, CDC25B, CDC42BPB, CDC42EP5, CDCP2, CDH10, CDH12, CDH26, CDH4, CDHR5, CDK20, CDK5R1, CDK5RAP2, CDK9, CDKN2A, CDYL2, CELA3A, CEP120, CEP152, CEP170, CEP290, CEP295, CEP63, CEP78, CES2, CFAP157, CFAP251, CFAP53, CFAP54, CFAP61, CFAP69, CFAP70, CFAP74, CFAP91, CFHR2, CGB7, CGNL1, CHAF1A, CHD4, CHD8, CHGB, CHI3L1, CHRNA4, CHST5, CKAP5, CLCA4, CLIP2, CLPSL1, CLUH, CMTM5, CMTR1, CMYA5, CNOT1, CNR2, CNTN5, COBL, COCH, COL11A1, COL24A1, COL3A1, COL4A2, COL5A2, COL6A1, COLGALT2, COPZ2, CORO1B, COX20, CP, CPA5, CPAMD8, CPB2, CR1, CRB2, CRCP, CRHR1, CRIM1, CRIP2, CRNN, CROCC, CRYBG1, CRYBG3, CSF1R, CSMD1, CSMD3, CSN3, CSPG4, CTNNA3, CTSF, CUL4A, CUX2, CXXC4, CXorf38, CYFIP2, CYP1A1, CYP27C1, CYP2E1, CYP2U1, CYP4A11, CYP4A22, CYP4F12, CYP4Z1, DAXX, DAZAP1, DAZL, DBF4, DBP, DBT, DCAF4, DCDC2, DCHS2, DCLRE1C, DCN, DCST2, DDX1, DDX60L, DENND1A, DENND1C, DENND4C, DEPDC1, DEPDC5, DEPTOR, DET1, DGKZ, DHRS12, DHRSX, DHX15, DHX9, DIAPH1, DIAPH2, DIDO1, DIXDC1, DKK4, DLEC1, DLGAP2, DLGAP5, DLL4, DMBT1, DMD, DMRTA2, DNAAF1, DNAH11, DNAH12, DNAH14, DNAH2, DNAH5, DNAH6, DNAH9, DNAJC10, DNAJC13, DNAJC14, DNASE1, DNMBP, DOCK4, DOP1B, DPF3, DPP6, DPY19L2, DSCAM, DSEL, DSG3, DSPP, DST, DUSP2, DYRK1A, DYSF, E4F1, EBF4, ECI2, EFCAB3, EFEMP1, EGF, EGFL6, EGFR, EHBP1L1, EIF2AK3, EIF4H, EMB, EME1, EMP3, EMSY, ENAH, ENC1, ENDOU, ENPEP, ENPP1, ENTREP3, EP400, EPHA3, EPHX4, ERBB2, ERBIN, ERCC3, ERCC6L, ESPN, ESR1, ESX1, ETV7, EVPL, EVPLL, EXOC1, EXT1, EZH2, EZR, F2RL1, FAM111A, FAM114A2, FAM117A, FAM120B, FAM171A2, FAM184A, FAM186A, FAM47A, FAM47C, FAM89A, FAN1, FAR2, FARP2, FAT1, FAT4, FBN1, FBXO38, FBXO39, FBXO47, FBXW10, FCER1A, FCRL2, FGFBP1, FGFBP3, FGG, FHDC1, FHIP1A, FHIT, FHOD1, FIGLA, FKBP9, FKTN, FLG, FLG2, FLI1, FLII, FLNA, FMNL2, FN1, FOXD1, FOXD2, FOXD4, FOXK2, FOXM1, FPGT-TNNI3K, FREM2, FRG1, FRG2B, FRMPD3, FSCB, FSHB, FSHR, FSIP2, FUT4, FZD5, GAB2, GABRR1, GADL1, GALK1, GALNT13, GALNT17, GALNT3, GALNT6, GANC, GBP4, GCK, GFOD1, GGN, GGNBP2, GGT1, GIGYF1, GIMAP2, GIN1, GLB1L3, GLCE, GLDN, GLI3, GLT1D1, GLUD2, GMEB1, GMNC, GNA15, GNAL, GNB3, GNE, GNL3L, GOLGA6L2, GOLGA6L6, GOLGB1, GPHN, GPR135, GPR155, GPR158, GPR179, GPR85, GPX4, GRAMD4, GRAP, GRIA3, GRID1, GRIK5, GRIN2B, GRIN3B, GRIPAP1, GRM2, GSTA2, GSTM2, GTF2IRD1, GTF3C5, GTPBP1, GTPBP8, GTSF1L, GUCY1A2, GYS1, H2AC8, H3C2, HAL, HAPLN3, HAVCR1, HDAC5, HDLBP, HECTD1, HECW2, HEPACAM2, HERC2, HHIP, HIC1, HIRA, HIRIP3, HJV, HKDC1, HLA-B, HLA-DQB2, HLA-DRB5, HMCN2, HMGCLL1, HMGCR, HMGXB3, HNRNPA1, HNRNPAB, HNRNPC, HNRNPUL1, HOOK3, HOXA11, HOXA2, HOXD4, HR, HRAS, HS3ST1, HS6ST2, HSDL2, HSF4, HSP90AA1, HSPA5, HSPA9, HSPG2, HTR1E, HTR1F, HTR2C, HTR3C, HTR4, HTRA1, ICA1, ICAM1, IFIH1, IFITM3, IFNA2, IGFBP3, IGFN1, IHO1, IK, IKZF1, IKZF2, IL10, IL10RA, IL12RB2, IL17RA, IL17RC, IL2RB, IL3RA, INPP5F, INTS6, IPMK, IQCC, IQGAP1, IRF2, IRF5, IRGQ, IRX5, ISL1, ISM2, ITCH, ITGA5, ITGAV, ITGB4, ITGB5, ITIH1, ITIH2, ITIH5, ITPR1, ITPR2, ITSN2, JAKMIP1, JAKMIP3, JARID2, JUP, KAT5, KAT6A, KBTBD11, KCNA6, KCNAB1, KCNB2, KCNE2, KCNH3, KCNH6, KCNJ8, KCNN2, KCNQ3, KCNT1, KDM1A, KDM5A, KDM6B, KEL, KHSRP, KIAA0232, KIAA1614, KIF15, KLF16, KLHL3, KLRC4, KMT2C, KMT2D, KPNB1, KRAS, KRT4, KRT6C, KRTAP10-2, KRTAP10-6, KRTAP16-1, KRTAP2-2, KRTAP3-3, KRTAP5-5, KRTAP6-1, KRTDAP, KSR2, L1TD1, LAMA1, LAMA2, LAMA3, LAMA5, LAMB4, LCT, LETM1, LGI3, LIAT1, LILRA6, LILRB1, LIME1, LIN9, LMBRD2, LMO7, LMOD3, LMTK2, LNP1, LNPK, LONP1, LPCAT1, LPIN1, LPO, LRATD2, LRBA, LRFN2, LRFN4, LRIG1, LRIT3, LRP1, LRP12, LRP1B, LRP2, LRPPRC, LRRC32, LRRC37A, LRRC45, LRRC46, LRRD1, LRRIQ3, LRTM3, LSM7, LURAP1, LY75-CD302, LYPD5, LYSMD3, MACF1, MADCAM1, MAF1, MAGEB16, MAGEC1, MAGEE1, MAGI1, MAGIX, MAMDC4, MAML3, MAN2A1, MAP2K3, MAP3K1, MAP3K12, MAP3K13, MAP3K19, MAP3K3, MAP4K1, MAPK4, MARCHF10, MAST4, MATCAP2, MATR3, MBD3L1, MCF2, MCF2L, MCIDAS, MCM2, MCM7, MDC1, ME1, MECOM, MED13, MED13L, MED14, MED24, MEF2A, MEF2B, MEGF10, MEGF6, MEN1, MEPCE, MESP2, MFHAS1, MFNG, MGA, MGAM, MGMT, MIA3, MICAL3, MIER2, MIER3, MIMS1, MIOX, MKI67, MLH1, MLLT1, MLXIPL, MMP20, MNDA, MOCS1, MOGS, MOV10L1, MPP3, MRC2, MRGBP, MRGPRE, MRGPRX1, MROH2B, MRPL21, MRPL23, MRPS2, MRPS5, MRTFA, MS4A15, MS4A4E, MSH3, MSH6, MSI2, MSL1, MSL2, MSRA, MSX1, MTCL1, MTFR1L, MTMR3, MTOR, MTRES1, MTUS2, MUC16, MUC17, MUC2, MUC20, MUC21, MUC22, MUC4, MUC5B, MUC7, MUCL3, MXRA7, MYCBP2, MYH1, MYH14, MYH2, MYH7, MYH7B, MYLK3, MYO15A, MYO5C, MYO6, MYO7A, MYOC, MYOM2, MZF1, NAA16, NACA, NACAD, NAP1L2, NBPF12, NBPF9, NCBP2L, NCOA5, NCOA6, NDE1, NDUFAF6, NDUFB2, NEB, NEDD9, NELFCD, NEU4, NEURL4, NF1, NFATC4, NFKB1, NFKBIB, NFKBIZ, NHS, NIF3L1, NIFK, NIPAL1, NIPBL, NKAP, NKX2-4, NKX2-6, NKX3-2, NLGN1, NLGN4X, NLRP1, NLRP12, NLRP13, NME6, NOBOX, NOMO2, NONO, NOS2, NOSTRIN, NOTCH1, NOTCH2, NOXA1, NPC1L1, NPHP1, NPHS1, NPIPA2, NPIPB2, NPRL2, NPY1R, NR0B1, NR2E1, NR2F6, NR4A3, NRCAM, NRDC, NRG4, NRP2, NSMF, NSUN2, NSUN5, NT5DC3, NTN4, NUF2, NUMA1, NUMB, NUP93, NWD1, NXPH2, NYNRIN, OAS3, OBI1, OBSCN, ODAD2, ODF2L, OFD1, OGDH, OGDHL, OGFR, OLFML1, OLFML2A, OLFML2B, OPN4, OR10A4, OR10A7, OR10P1, OR10W1, OR12D2, OR13C2, OR1S1, OR2F1, OR2M5, OR2T12, OR4N5, OR52J3, OR5AK2, OR5D13, OR5H14, OR5M3, OR5M8, OR7C1, OTOGL, OTUD7A, OVCH1, P2RY2, PALMD, PAPSS2, PAQR9, PARP4, PAX1, PCDH11Y, PCDHA2, PCDHA6, PCDHB10, PCDHB16, PCDHGA12, PCDHGB3, PCM1, PCNT, PCSK5, PDC, PDE4DIP, PDGFB, PDIK1L, PDZRN3, PDZRN4, PEG10, PEG3, PENK, PER3, PGAP1, PGAP4, PHF2, PHF21A, PHIP, PHKA1, PHKA2, PHLPP2, PHOSPHO1, PHOX2B, PHRF1, PIEZO2, PIF1, PIGK, PIGN, PIK3C2B, PIK3CG, PIK3R1, PIKFYVE, PILRB, PIP5K1A, PKD2L2, PKDREJ, PKHD1, PKHD1L1, PKM, PKMYT1, PLCG2, PLCH1, PLCXD1, PLCXD3, PLEC, PLEKHA4, PLEKHA8, PLEKHG1, PLEKHG4B, PLEKHG5, PLEKHH1, PLEKHH3, PLIN4, PLK1, PLK2, PLS1, PLXNA4, PLXNB1, PLXNB2, PLXND1, PMEPA1, PNPLA4, PNPLA6, POC1B, POC5, POF1B, POLDIP3, POLE, POLQ, POLR1B, POLR2B, POLR2G, POM121C, POMGNT2, PON2, POTEF, POTEM, POU2F2, POU6F1, PP2D1, PPA1, PPAN, PPARGC1B, PPIL6, PPM1A, PPM1E, PPP2R5B, PPP3CA, PPP6R1, PPP6R2, PPRC1, PRAMEF1, PRB3, PRDM16, PRDM2, PRDM9, PREB, PREX2, PRG4, PRH2, PRKACB, PRKDC, PRPF31, PRPF38B, PRPF40A, PRPS2, PRR16, PRR23C, PRR36, PRRC2B, PRRT3, PRSS23, PRTG, PRX, PSAPL1, PSIP1, PSMD13, PSTPIP1, PTCHD3, PTPN20, PTPN4, PTPN6, PTPN7, PTPRN, PTPRQ, PYGO2, PYROXD1, QPRT, QRFPR, QRICH2, QTGAL, RAB11FIP5, RAB32, RAB3GAP1, RAB3GAP2, RABGAP1, RAD17, RAD54B, RADIL, RADX, RAG1, RAI1, RANBP17, RANBP3L, RAPGEF2, RAVER1, RAX2, RB1, RBBP8NL, RBM45, RBMX, RBPJ, RCOR1, RELN, RERE, RET, REV3L, RFX1, RGS12, RGS19, RGS2, RIMS1, RIN3, RINT1, RLIM, RNASEH2B, RNF111, RNF128, RNF145, RNF150, RNF17, RNF20, RNF213, RNF44, ROBO2, ROBO3, RP1L1, RPAP2, RPGR, RPL36AL, RPL7, RPTOR, RRBP1, RSL1D1, RSPO1, RSPO4, RTEL1, RTL3, RTN3, RTTN, RUBCN, RUNX2, RUSC1, RWDD1, RXRB, RYR1, RYR3, S1PR3, SACK1G, SAMD1, SAMD9, SART1, SBK3, SBNO1, SBSN, SCAND3, SCAPER, SCART1, SCN8A, SCN9A, SCNN1A, SCPEP1, SCRN2, SCYL2, SDR16C5, SDR9C7, SEC24B, SEC31A, SEC31B, SELENOM, SELPLG, SEMA3A, SEMA3F, SEMG2, SEPTIN7, SETD1B, SETD2, SETD4, SETD9, SETDB1, SETX, SEZ6L, SF3A2, SF3B1, SFRP4, SHARPIN, SHPK, SI, SIGLEC11, SIGLEC12, SIGLEC6, SIM2, SIPA1L3, SIRT2, SIX6, SLAIN2, SLAMF1, SLC12A4, SLC13A3, SLC15A1, SLC17A5, SLC19A1, SLC22A12, SLC23A1, SLC25A10, SLC25A24, SLC25A3, SLC25A42, SLC26A3, SLC30A7, SLC35B3, SLC39A14, SLC39A9, SLC46A1, SLC6A2, SLC75A1, SLC8A1, SLC9B1, SLCO4C1, SLFN13, SLIT2, SMAD4, SMARCA2, SMARCAL1, SMARCC2, SMARCD2, SMARCE1, SMC2, SMC6, SMCO3, SMG6, SMO, SMPD1, SMPD4, SMR3A, SNAI3, SNX12, SNX9, SOCS4, SON, SORCS1, SOS2, SOWAHA, SOX11, SP1, SP4, SP6, SPAG11A, SPAG11B, SPAG9, SPARCL1, SPATA17, SPATA2, SPATA31D1, SPATA31E1, SPATA31H1, SPATA33, SPEF2, SPTA1, SPTB, SPTBN1, SPTBN4, SPTY2D1, SRBD1, SRCAP, SRPK3, SRRD, SRSF6, SS18L1, SSH2, SSTR2, ST3GAL1, STAB2, STAG2, STAM2, STAT2, STEAP1, STPG1, STRADA, SUPT6H, SYBU, SYNCRIP, SYNE1, SYNE2, SYNJ1, SYNJ2, SYNPO2, SYNRG, SYT11, SYT8, SYTL3, TACC1, TACC2, TAF1, TAF1B, TAF1L, TAF5L, TAMALIN, TAS2R31, TASOR2, TBC1D22B, TBC1D23, TBCK, TBX5, TCF15, TCF4, TCFL5, TCHH, TDP2, TDRD1, TECTA, TEKT1, TENM4, TESK1, TEX10, TFAP2B, TFB1M, TFE3, TFEC, TGM1, TGS1, THADA, THSD4, TIAM2, TIGD7, TIMM44, TLE3, TLK1, TLK2, TLN1, TLR6, TMC1, TMC3, TMEM108, TMEM130, TMEM131L, TMEM132D, TMEM156, TMEM160, TMEM168, TMEM179, TMEM196, TMEM220, TMEM245, TMEM255A, TMEM37, TMEM63B, TMPRSS13, TMPRSS6, TMTC2, TMX3, TNF, TNFAIP6, TNFAIP8, TNFRSF19, TNIK, TNKS2, TNR, TNRC6B, TNXB, TOMM20, TOR1AIP1, TOR1AIP2, TP53, TPGS1, TPM4, TPR, TPSD1, TRA2B, TRAPPC10, TRIM32, TRIM51, TRIM64B, TRIM8, TRIP12, TRMT1, TRMT10A, TRPC5, TRPM3, TRPM5, TRPM6, TRPT1, TRPV4, TSHR, TSHZ2, TSPYL6, TTC14, TTC17, TTC21A, TTC39B, TTF2, TTLL11, TTLL13, TTLL5, TTN, TTR, TUBA3C, TUBGCP6, TXNDC2, TYK2, TYRO3, TYSND1, UBR3, UBR5, UEVLD, UGGT1, UGT2B11, ULK2, UNC5D, UNC93B1, UNG, USH1G, USH2A, USP28, USP34, USP51, USP6, USP7, UST, UTRN, UVSSA, VLDLR, VPS13A, VPS13B, VPS13C, VPS16, VPS26A, VPS36, VPS37A, VPS50, VPS72, VRK2, VWA1, VWDE, WASHC2A, WDR38, WDR90, WFDC2, WHAMM, WIPF2, WNK1, WNK3, WNT2, WT1, XKR4, XPOT, XRCC1, XRCC5, YARS1, YWHAE, ZAN, ZBTB14, ZBTB4, ZC3H13, ZFAND1, ZFAND3, ZFHX4, ZFPM1, ZFPM2, ZFYVE26, ZFYVE28, ZFYVE9, ZIC4, ZMYND10, ZNF106, ZNF138, ZNF140, ZNF148, ZNF154, ZNF16, ZNF197, ZNF222, ZNF257, ZNF273, ZNF275, ZNF277, ZNF280D, ZNF283, ZNF292, ZNF304, ZNF331, ZNF337, ZNF341, ZNF343, ZNF347, ZNF385A, ZNF426, ZNF429, ZNF43, ZNF430, ZNF432, ZNF438, ZNF441, ZNF443, ZNF446, ZNF471, ZNF479, ZNF493, ZNF503, ZNF534, ZNF540, ZNF541, ZNF547, ZNF559, ZNF564, ZNF57, ZNF570, ZNF623, ZNF626, ZNF630, ZNF675, ZNF676, ZNF678, ZNF69, ZNF7, ZNF700, ZNF71, ZNF714, ZNF716, ZNF726, ZNF729, ZNF737, ZNF746, ZNF772, ZNF780B, ZNF816, ZNF827, ZNF831, ZNF835, ZNF839, ZNF845, ZNF85, ZNF880, ZNF90, ZNF91, ZNF92, ZNF99, ZNHIT2, ZSCAN1, ZSCAN16, ZSWIM4, ZSWIM5
Column: 41598_2025_549_MOESM4_ESM.xlsx-Sheet_1-Unnamed_8

Paper: PMC12056210
